Gene lists read by software from the paper's tables and supplementary files (Rummagene). Names were converted to human gene symbols, whatever the organism studied; row order is not kept.

Genes (1347): CDK1, DDHD2, SLC6A9, INCENP, NMT2, RFC4, CHAC1, FITM2, CAPZA1, FHL2, SRSF9, CDCA5, DAZAP2, STK17A, TTC39C, ATP8B2, EGFR, REEP4, SZRD1, SUZ12, LGALS8, PKIG, CHCHD4, METAP1, FBXO21, NPR3, GPCPD1, GNAI2, PMM1, ACP2, SRXN1, RPL22L1, PLPP4, SPRYD3, SLC3A2, MGST1, ZWINT, NUP88, SF3B4, NAAA, CENPO, VPS13A, KRTAP2-3, RPS6KA4, SFXN3, RAP1A, LRRCC1, NFIC, PSG4, BRCA2, PLK4, CEP41, FAM76B, IRS2, RELA, DUT, ANKRD29, MCM4, SNRPF, POP1, ZYX, PALM2AKAP2, AMD1, HDAC5, MARCHF4, PTGS1, CPM, ADAMTS6, DBF4B, STC2, KXD1, CCNA2, ARL6IP4, MMUT, CCDC74A, TMOD2, CAST, EXO1, RGMB, DNAJC1, POLE, PGAP4, FANCI, CEBPB, C2CD5, CHRFAM7A, GNB2, FAM111B, HMGXB4, MAP2K3, CUL4A, TGFBI, MNS1, EAPP, STXBP1, SH3BGRL3, PLAUR, KIF11, ARHGAP19, NQO1, PUS7, MAGOH, APMAP, DPM2, RAB8A, CHAF1A, TGFB1, HASPIN, KCTD9, GNA12, SH3BP4, SNX5, COMMD7, EMP3, CARM1, SKA1, MFSD1, PAICS, TRAIP, SKA3, SCRN1, PYGB, METTL4, SNX14, ANPEP, ME2, CDH6, CDIPT, SNRPA1, CUX1, CAV2, RASA3, BRCA1, SNAPC2, HDAC1, DLC1, KCNMA1, ACD, MRM2, CD151, CTBP2, ZNF502, ELN, CENPB, TVP23B, GBE1, TCF19, FAM111A, HACE1, APOBEC3B, TMEM39B, CARS1, ARHGAP11B, POLR1H, BUB1B, TXN, ASPM, PTBP2, VPS4A, TTC31, FH, WDR54, KIF23, DCTN3, NUSAP1, DHX33, BCAR3, SLC9A5, KIRREL3, CENPF, MCM7, ESD, RTN3, ATP13A1, NUP43, BMAL2, AP2S1, TMEM18, HEG1, H3C15, DOCK2, GNPNAT1, GSTO2, H2AC21, DCAF4, GALNT10, LRP10, NR4A3, PNPLA6, DDX46, LMNA, PAM, SLC33A1, TUBB, MEA1, PIGG, GINS2, ECT2, ADM, SMAP2, CKAP4, S100A6, AP2A1, GNG11, APOBEC3G, NR1H2, FGF2, CDKN3, WDFY1, RDX, TMEM204, ARCN1, HIP1, SRGN, TPCN2, DDIAS, RFX8, NHEJ1, SRC, POLQ, MGST3, PTTG1, ERP29, SUV39H1, ATIC, GNPDA2, SYPL1, RBM3, CEP164, IGF1R, DNAJC9, SLC25A24, SEPHS1, CENPI, SLC7A1, H3C7, CHTF8, EDEM1, ATF6B, SURF4, DCK, TK1, UBASH3B, IL17RA, APPL2, RBPMS, ARPC1A, ST3GAL1, TRIM21, SPTLC2, METRNL, STOM, LIG1, LRRC8C, FAM180A, SOCS2, H3C11, IQGAP1, LASP1, CHID1, ZFPL1, PRXL2C, RPL39L, ERI1, RAB5C, ELK3, ACOT7, NDRG1, VPS35L, SLC36A4, MT1E, ADSS2, BTBD2, EIF6, MTHFD2, H3C10, KAT6B, SLC20A1, PROCR, UBE2C, CPTP, ABCC3, BCL9L, PLEC, GNG12, TAPBP, CAMKK2, TRIM4, FIRRM, DIAPH3, CAV1, TOP2A, NUP188, MANBAL, SMC1A, ARPC3, ATAD5, SNX6, ARHGAP31, TFPI2, CEP89, SGO2, CCNK, UTP18, SLC75A1, SDC3, COTL1, IAH1, PBK, VEGFA, FAM20C, OIP5, GNB4, CTDSP2, VOPP1, MGLL, FBXO33, HTR1F, SRD5A1, CHAF1B, LGALS1, GPATCH8, CYP20A1, CDC45, H2AZ1, SMAD9, NACC1, RBM42, FLNA, GINS3, ARHGEF35, CLMP, MAP1B, HMGN2, SMPD4, CHEK1, VRK3, TPBG, RNF24, KIF3C, CKLF-CMTM1, TSPAN4, KIF22, CIB1, NUF2, YAP1, TXNRD1, MBOAT7, PARPBP, AIP, EXT1, ZDHHC20, ATP10A, ANP32B, MYBL1, ERO1A, NRM, ZFAND1, EIF2AK4, DDR2, ITPK1, FAM91A1, PLD2, FZD6, NR3C1, MTHFD1L, CAD, TAF6, TJP1, CBX6, KNTC1, MT2A, SLC37A4, CCDC82, PSRC1, CYTH3, HP1BP3, NFIL3, MCM6, TRIB3, RHNO1, PAMR1, PHF19, CENPN, AP1S3, VRK2, GADD45B, CLSPN, BCL10, H2AC11, DCAF16, UGGT2, CNIH4, HIPK2, AXL, SLC7A5, LRRC40, UAP1, MIS18BP1, SLC39A6, HYLS1, SLC25A40, NPDC1, CPT1A, MCMBP, DBF4, YPEL3, CEMIP, CEP135, CABCOCO1, AP1S1, EXOSC9, H2AC8, NSD2, ASNS, ANKLE2, SMC3, SLC35D2, PHGDH, SPC24, SLC35C1, ETS1, FANCG, MCM2, HMGB1, SMIM14, SLC12A6, GAD1, SERINC3, YWHAQ, DTD1, NCAPH, RELL2, DCLRE1C, NELFCD, SLC67A1, SSH1, HNRNPH1, H4C11, GRWD1, RMI1, ITPRIP, TPRA1, TAX1BP3, QTRT2, CENPM, FKBP5, TAF1B, SDCBP, NMRAL1, SLC30A1, IL1R1, CENATAC, CKAP2, ORC1, SMARCD2, SLC25A43, TMEM222, FGF5, MTX1, AURKB, DCBLD1, ATP13A3, IER2, CHRAC1, PRPF4, PDLIM1, DCTD, XRCC2, NFS1, PTGER2, PCK2, STAMBPL1, THOC3, TCF20, PSIP1, ADISSP, DOCK7, G6PD, SLC16A7, IKBKG, DBNDD2, PEX11B, BNIP3L, ASL, H4C12, DTYMK, ATP8B1, CITED2, PSMC3IP, NLN, GMNN, H3C1, POLR1F, WIPI2, CEPT1, FBXO43, UBE2Z, CKS2, RFC3, ACER3, S100A4, COQ2, PDE8A, TBC1D2, MYBL2, IL6, GPR176, H1-4, ERLIN1, NASP, KRABD1, DIAPH1, FOXJ2, CIP2A, SRSF7, CCDC18, PRTFDC1, ENO1, MAD2L2, TRAPPC4, FAM167A, ANXA1, CUL4B, SAP130, GLA, PXK, PIGB, GALNT2, KRTAP1-5, TTK, FBXO5, SMAGP, APLP2, PPFIBP1, TBCB, SLC25A1, CCL28, DSN1, TGOLN2, DNPH1, GSTCD, SPEF2, NUP155, MED23, DHX15, SGTB, LRRC49, SERPINE1, MTFR2, KIF4A, WDR76, GNB5, ROCK1, TMEM245, TRIP13, PDIA4, NUP35, H4C3, CRLF3, RNASEH2A, NDC1, WASHC5, HMGB2, FBXO8, TAF2, SACK1D, COMMD4, KCNAB2, ZDHHC13, CENPE, BRIP1, AHNAK, SH3RF1, NME4, MYOCD, TMEM50A, DRAP1, NELFB, ATOH8, CYP1B1, NCAPG, DPYSL2, ALCAM, SBF2, UTRN, CAP1, ANLN, HLA-DPB1, YWHAB, UTP20, PRKCA, MRE11, KHDC1, H2AC4, KIF18A, HMBS, C11orf68, CORO1B, SPC25, PARN, FAF2, SLC35E1, CIART, RANGAP1, RNPEP, CBR1, HMGA2, NEMP1, UNC93B1, CENPH, SPCS2, SMARCD1, C11orf91, CLCC1, DENND3, MYOF, RRM2, TYRO3, POC1A, MPV17, VEGFC, DNMT1, SUMF2, SLC1A5, MAD2L1, MT1A, CLN6, GGH, ATL3, CRIM1, NUP107, ADGRL4, ARHGAP21, TMEM147, PNP, MIDN, DCTPP1, RCAN1, WFS1, LARP4B, H2BC14, NUCB1, CCNB1, MAP3K3, ATAD3A, MOCOS, BIRC5, GLUD2, GSTO1, ACAN, CASP4, TUBGCP3, PTMA, ARHGEF26, ADAMTS1, NDOR1, SOAT1, TRPC4, MED22, MBNL1, PATJ, KLF9, FSCN1, TTPAL, DGKA, HPRT1, SRI, SLC8A1, HDGF, RHOB, DDX39A, CERK, U2AF2, MT1H, CDC6, NUP37, CEP15, SGO1, ATP2B4, GAK, EXT2, FADD, STPG1, DNPEP, HDAC7, TMEM87B, GINS1, SAT1, NPTN, RAB3B, DOT1L, VPS26A, MT1F, HERC3, FBXL3, PLPP3, BCAP29, CKS1B, TLE5, H4C1, ECE1, SLC7A11, TMEM54, CDCA3, JOSD1, MYDGF, RAB11B, EMD, RRAS, SCG5, KLF10, H2BC13, QSOX1, LAYN, MAGI1, STIL, BZW1, PITPNC1, YWHAH, ZW10, ALG1L2, TFDP1, PGM2, RHOG, MANSC1, PCID2, MT1X, GTSE1, CBR3, DEGS1, MDC1, DCLRE1B, MXRA8, DHFR, TRIM59, RNF26, CHD1L, MYO9B, BORA, CSTB, MET, CDC42EP4, DCBLD2, WDR1, OCRL, NCEH1, NECTIN3, FOXM1, PSG7, BST1, TMEM128, MIS18A, DENND5A, TRIP10, HJURP, NUDCD3, S1PR1, DZIP1L, SERPINB8, ORC6, DARS2, ARHGDIA, ADAM9, DIMT1, SSRP1, ZWILCH, KNL1, TMEM185B, WDR11, PDK4, ZNF215, FIGNL1, SUCLG2, HMMR, H3C3, MRPL42, G2E3, IGFBP6, SHMT2, KRTAP2-2, ARMC1, NR1D2, SYAP1, MCM3, PHF11, ALDH2, IKBIP, PTPN13, KRAS, PLCD1, YIF1B, CTSL, SMS, ENG, ARPC1B, SGSH, THAP10, HSD17B11, MOB3A, SIN3A, PLBD2, GJC1, TMEM47, RFWD3, EIF5A, FANCD2, CCBE1, ARID5B, PERP, MYO6, KLF6, CEP55, VIM, RAPGEF2, KDSR, LIX1L, SASS6, CDK2, PRR11, MASTL, NFASC, H2AC20, NT5E, PTER, CLIP1, RBMS3, CD320, TMCO4, HAS2, SNRPG, MT1M, TIMELESS, LY6K, TIPARP, PSMB3, SLC9D1, STAT6, IFT25, TNFSF12, DTL, CMTM6, ABCC1, PHLPP1, PHACTR2, SRSF3, ERCC2, DUSP14, MTDH, RHBDL2, MGAT4B, ITGA2, ERF, SQOR, UGGT1, CARNMT1, SYNJ2, CDKN2C, TNFRSF1A, SEC22C, RANBP3, VANGL1, RHOC, LMF2, CSE1L, SNRPA, ZFAND2A, FAIM, SMURF2, ATR, CDCA2, IRAK4, GRAMD1C, C1QTNF1, SRSF1, CISD2, DPY19L1, ME1, TALDO1, CD44, NRSN2, CCNE2, STC1, NAGA, CLIC1, NHERF2, CCND1, MCM5, KATNIP, NDC80, EPS8, RFC5, BUB1, PLCXD1, TCFL5, H2AX, NUDT21, CAPN5, RALB, RETREG2, SEC14L2, TTLL12, CDCA7L, TRAM2, WDSUB1, RAD18, MYO19, EPG5, CHMP7, EIF3I, CEP20, SLC39A3, PPT1, TACC3, SPA17, TM9SF1, SYT11, MZT2B, NUP50, BID, GNB1, ZGRF1, TRMU, DHX40, DKK1, SELENOS, MN1, CENPU, TNFRSF11B, CERS2, TK2, PKD2, SGPP1, CYB5R3, PRKD1, TOMM34, RUMY2, RAD51, CYBC1, DAB2, SNRPB, TMOD3, PPP2R5D, H2BC18, AIDA, GTF2E2, MELK, MALT1, MAPK8, CCDC77, NCAPG2, STK35, THOC5, H4C13, XPO6, TMEM243, ID1, H4C9, HSD3B7, PSMG2, FAM110A, FXYD5, CKAP2L, ERCC6L, PAQR3, POGK, NLRP1, BROX, H3C2, MSN, MYD88, ADCY9, HEBP2, TSPO, ARL13B, H4C2, KIF15, RP2, LTBP2, PRKAA1, NAE1, H2BC12, AP1M1, AK5, KRT7, ANXA7, HMGA1, RMI2, ECI2, ANXA5, TBPL1, KCNK2, KCNQ5, SERTAD2, RIPK1, FEZ1, TBL1X, NAALADL1, PYCARD, HROB, RDH13, SHCBP1, FAF1, NABP2, BTD, KIF20A, JADE2, PLK1, WDHD1, URGCP, CCNB2, UBE2S, NADK, NIBAN1, OSMR, GREM2, H4C4, PHLDA2, FUCA2, DGUOK, DPYD, PLIN2, FBXL20, RRM1, TCP11L1, METTL9, ACTB, KIF20B, ID2, PFN1, CMIP, TCHP, ERGIC1, CPNE3, FBL, VASN, GINS4, MANEA, HAUS6, EMP1, KCTD3, APOBEC3D, ZBTB7A, KLF11, MLKL, MEAK7, CTSZ, AGTRAP, MMS22L, PCNA, MEIS3, H2BC12L, UGDH, CDC20, SEC16A, NUDT5, YIPF5, SLC35F2, CALHM2, H2AC12, NEIL3, LTO1, LPXN, MTMR2, CMKLR2, CNTROB, SP100, HELLS, RACGAP1, RB1, APBB1, NUP205, TPX2, GAS2L3, GBA1, TAGLN2, PAK4, USP33, SMAD7, METTL26, CTCFL, MBD2, PGAP2, PTPN9, XRCC3, EXOSC8, HMOX1, SNAPC1, ZNF217, DOCK5, FAR2, H3C8, MASP1, ATP11C, TM4SF1, MCFD2, BEND7, ZMIZ1, CLCF1, MICAL2, SAAL1, FOSL1, ATAD2, NIPAL3, HAUS8, PHIP, PPP4C, HGS, ASF1B, UTP25, RPS6KA2, ENPP2, HMG20B, CEP152, XYLT1, NABP1, CASP2, KIF18B, SH2D4A, RPP21, MAPK3, TMEM14A, PRKDC, FKBP2, SMIM10, DOK4, NECAP2, MYO1C, SNX9, RPA1, ZBTB21, MACROH2A1, ARHGAP18, NDRG3, LMNB1, TMEM109, GCNT1, ZCCHC17, ARPC5, FKTN, H1-2, ANKRD28, PANK2, SACM1L, IFI16, PRPS2, CDCA8, FEN1, FANCB, EVA1A, NGF, SYDE1, MINK1, HS6ST1, SMAD6, RAD54L, ZFP36, ACTL6A, EBPL, ORMDL2, FANCA, H2BC3, DOLPP1, ARL6IP6, SMURF1, KRT34, CD109, MT4, BLM, SPDL1, BUB3, FEZ2, ITPR3, H2AC13, TPGS2, SNX12, SLC17A9, VKORC1L1, IL7R, GNA11, STAG1, RUMY1, UBE4B, SAMD9, SEH1L, CPAP, ESCO2, MKI67, LRRC8A, DFFA, CTSB, DPAGT1, LPGAT1, ERH, DLX2, CORO1C, MSH6, SLC1A1, CYTH2, TMSB10, STING1, CDK7, GPR137B, LRRC59, FLNB, PRC1, ARHGEF5, DDAH1, TFRC, TYMS, NR2C2AP, UHRF1, PARP3, MEPCE, SPOCD1, LRRC8D, CENPK, ANAPC1, IKBKB, H2BC9, RAB34, TRPV4, HEATR6, H2BC17, PTPN14, SCFD2, FLI1, RAD51AP1, PTMS, PSG5, CAVIN1, CALM2, ATP9A, GREM1, SOCS5, ID3, NCAPD2, TKT, DEPDC1, RUMY4, AGPAT2, EIF3B, TCIRG1, ELL2, TMEM115, DLST, CCNF, PARVB, PDK1, IFT57, IFRD1, PRKD2, TOE1, RCAN3, H1-5, SMC4, MYC, GLUD1, DOK1, CENPQ, ABI1, IGFBP4, RUSF1, KLF7, POT1, DNM1L, ADAM15, RARG, LTBR, KIF14, SRPK1, CYB5R2, CILK1, HK2, PHF13, RFC2, CNRIP1, NIBAN2, MTMR6, SHISA5, TAOK3, TNFRSF12A, RAB35, PPP1R11, SNAI1, H2BC11, PIMREG, AFG2A, SQSTM1, RBL1, HPS4, CLTC, DDX59, LDHA, CDC25C, GABPB1, PRR16, ANGPTL4, PDCL, RNF149, NIPSNAP1, DUSP1, FCHSD2, MXD3, GLIPR1, SWAP70, CENPA, PRRX2, DLGAP5, VRK1, RAB13, PEMT, SMC2, UBR5, MT1G, H2AC14, GPD2, GINM1, NEK2, TXNDC5, KIF2C, PIK3C2A, DLG5, TEX30, LPCAT1, MICB, SLC38A2, WDR48, RUMY3, PLP2, SLC9B2, SESTD1, GPAM, AOX1, MRPL11, CENPW, KRTAP2-1, NF2, KIFC1, TMEM43, PLAT, PXDC1, TWF1, IQGAP3, CCN1, FMN1, PRIM1
Column: 18_2022_4264_MOESM6_ESM.xlsx-Commonly_Downregulated-Unnamed_8
Caption: Supplementary file6 (XLSX 247 KB)

Paper: PMC8993739 (part 3 of 3)
